Paper: PMC5862408
Source: Rummagene, which extracts columns of genes from supplementary tables. Genes are given as human symbols even where the study used another organism, and not in the table's order.

Column: pone.0192405.s001.docx-0-Receptor
Caption: transfected with various receptors for other chemokines or chemotactic complement fragments. As summarized in (**S1 Table**)  Selectivity data for CCX872 on diverse family of human chemokine and chemoattractant receptors.(DOCX)  Click here for additional data file
Genes (17): CCR7, CXCR3, CXCR6, FPR3, CXCR5, ACKR3, CXCR2, CCR5, CCR10, CCR9, CCR6, CCR4, CCR1, CCR8, CCR3, CXCR4, CXCR1
